Paper: PMC9177858
Source: Rummagene, which extracts columns of genes from supplementary tables. Genes are given as human symbols even where the study used another organism, and not in the table's order.

Column: 41523_2022_438_MOESM3_ESM.xlsx-TableS12-Unnamed_1
Caption: Supplementary data
Genes (946): AANAT, ABCD1, ABHD15, ABHD17A, ACOT8, ACP7, ACSBG1, ACSF2, ACTMAP, ACTR1A, ACVR2B, ADAMTSL5, ADAT3, ADCK5, ADCY2, ADK, ADO, ADRA2A, AIF1L, AKT1, AKT1S1, AKT2, ALAD, ALDH16A1, ALDH1A3, ALDH2, ALDH3B1, ALDOA, ALG3, ALKBH6, ALKBH7, ALS2CL, AMBP, ANAPC11, ANAPC16, ANAPC2, ANKS3, ANO9, ANXA7, AP2A1, APBA3, APC2, APOBR, APRT, ARFRP1, ARHGAP4, ARHGAP45, ARHGDIA, ARHGEF2, ARRB1, ARRDC5, ASF1B, ASPSCR1, ASS1, ATF5, ATG3, ATP5F1D, ATP5ME, ATP6V0B, ATPAF2, AURKAIP1, AVPI1, AZU1, B3GAT3, B3GNT5, B4GALNT2, BAD, BARX1, BCAM, BCKDK, BCL2L12, BFSP1, BICDL2, BLOC1S4, BOLA1, BRD9, BRMS1, BSCL2, BSG, BTBD6, BUD13, C10orf95, C19orf12, C19orf25, C19orf47, C19orf67, C1orf198, C1orf35, C20orf204, C2CD4D, C3orf62, C8orf82, C9orf78, CABLES2, CABP4, CALCA, CALCB, CALHM2, CAMK2G, CAMK2N2, CAPS, CARD19, CASKIN2, CBFA2T2, CBFA2T3, CC2D1A, CCDC13, CCDC137, CCDC43, CCDC57, CCDC71, CCDC8, CCND1, CCNE1, CCS, CCT3, CCT5, CD151, CD59, CD81, CDC26, CDH15, CDH5, CDH7, CDIPT, CDK2AP2, CDPF1, CDR2L, CEBPB, CEND1, CENPX, CES2, CFD, CGN, CHAD, CHCHD1, CHEK2, CHID1, CHRNA5, CHST15, CHTOP, CIRBP, CISD3, CITED4, CLDN9, CLIC1, CLN6, CLPP, CNFN, CNTN4, COL9A2, COQ8B, CPD, CPSF1, CPTP, CRABP1, CRB3, CSKMT, CSNK1A1, CSNK1D, CTBP2, CTRB1, CTRB2, CTSA, CTTN, CTU2, CUEDC2, CXCL17, CYB5A, CYBC1, CYBRD1, CYP2F1, CYTH2, DALRD3, DBP, DCTPP1, DCXR, DDX21, DDX39A, DDX50, DEAF1, DENND1C, DGKQ, DHRS12, DHX33, DLEC1, DLX2, DLX3, DLX4, DLX5, DLX6, DMKN, DMPK, DMWD, DNA2, DNAJA2, DNAJB1, DNAJB12, DNAJB13, DNAJC9, DNASE1L1, DPH2, DRC3, DUS1L, DUSP2, DUSP5, DUSP8, DVL3, DYNLRB1, E2F2, ECM1, EDN2, EEF1G, EHF, EID2, ELOVL1, EMC3, EME2, EN1, ENSA, ENTREP3, EPN3, EPPK1, EPS8L2, ERBB2, ERCC1, ERCC3, ERVMER34-1, FAAP100, FADD, FADS2, FAHD1, FAM110A, FAM110C, FAM167A, FAM204A, FASN, FBL, FBP2, FBRS, FBXL15, FBXL20, FBXO17, FBXO28, FDPS, FEM1A, FGF19, FGFR2, FIBCD1, FKBP1A, FKBP2, FLT3LG, FNDC10, FOXRED1, FRAT2, FRMD6, FSD1, FSTL3, FUS, FUT3, G6PD, GABRA5, GADD45B, GAMT, GATD1, GEMIN7, GFER, GIT1, GJC2, GLI4, GLUL, GNAS, GOLGA7B, GORASP1, GPATCH4, GPR108, GPR137, GPRC5C, GPS1, GPT, GPT2, GPX4, GRB10, GRB2, GRB7, GRIK4, GRWD1, GTF2F1, GUK1, GYS1, HAPLN2, HAS1, HDGF, HDGFL2, HELZ2, HEXD, HGS, HNRNPAB, HNRNPF, HOXC10, HOXC11, HOXC4, HOXC6, HOXC8, HOXC9, HPS6, HRC, HRH1, HS6ST1, HSCB, HSD11B1L, HSD3B7, HTR3E, IBA57, IDUA, IFFO2, IFITM1, IFITM10, IFITM2, IFITM3, IFNL3, IGF1R, IGF2, IKBKE, IL17C, IL17RE, IL20RA, IL27, ILF2, IMPDH2, INPPL1, INSR, INTS11, IRF3, IRX2, IRX4, ISG20L2, ISY1, ISY1-RAB43, ITGA3, ITPKC, JAGN1, JTB, KCNG1, KCNJ14, KCNK1, KCNK15, KCNN4, KCTD5, KDELR1, KHSRP, KIF22, KIF26B, KIFC2, KLF15, KLF16, KLF6, KLHDC8A, KLHDC8B, KLHL35, KLK1, KLK10, KLK11, KNDC1, KREMEN2, KRT18, KRTAP5-1, KRTAP5-2, LAMTOR2, LASP1, LCN10, LCN6, LCN8, LCNL1, LGALS14, LGALS7, LIME1, LIN7B, LIPT2, LKAAEAR1, LLGL2, LMAN2, LMNA, LMTK3, LONP1, LRRC14, LRRC24, LRRC45, LRRK1, LRRN4CL, LSM14B, LTA, LTB, LTO1, LY6G6F, LYPD2, LYPD5, MACROD1, MAFA, MAFG, MAP10, MAP3K1, MAP3K12, MAP3K6, MAP3K8, MARK4, MAZ, MBD3, MBOAT2, MCC, MCM10, MCMBP, MED1, MED16, MED24, MED25, MED29, MED8, MEIOC, METRNL, MEX3A, MEX3D, MFSD2A, MICU1, MIDN, MIEN1, MINDY1, MISP, MKNK2, MLLT1, MLLT6, MMP17, MOB3A, MOGAT2, MPND, MRGBP, MRI1, MRNIP, MRPL11, MRPL12, MRPL20, MRPL23, MRPL38, MRPL41, MRPL48, MRPL55, MRPL9, MRPS16, MRPS7, MSRB1, MTG2, MTMR14, MVD, MXD4, MXRA8, MYD88, MYDGF, MYL5, MYOZ1, N4BP3, NAA10, NANOS1, NAPA, NCR3, NDST2, NDUFA11, NDUFAF3, NDUFAF6, NDUFB10, NDUFS7, NDUFS8, NECAB3, NECTIN2, NEK8, NES, NEU3, NEURL2, NFATC1, NFKB2, NFKBID, NFRKB, NHLRC3, NHP2, NINJ1, NLRP6, NOC2L, NOLC1, NOP53, NOSIP, NPB, NR1H2, NR2E1, NR4A1, NRBP2, NSMF, NT5C, NTHL1, NUDT22, NUDT8, NUMBL, NUP62, NUPR1, OAF, OAZ1, OAZ3, OBSCN, OGFOD3, OR7C1, ORAI3, OVOL3, OXSR1, P2RY2, P4HB, P4HTM, PAGR1, PAK3, PALM3, PAM16, PAQR4, PARP10, PAXX, PCGF2, PCP2, PCSK4, PDE6B, PDK2, PDZD7, PEAK3, PEX11G, PFKFB4, PGGHG, PGS1, PHGDH, PHYH, PI4KB, PIDD1, PIEZO1, PIGT, PIH1D1, PITPNM1, PITX3, PKMYT1, PLAUR, PLCB3, PLD2, PLEC, PLEKHF1, PLEKHG2, PLIN3, PLK5, PLPPR3, PMEPA1, PNKP, PNMT, PNPLA2, POGZ, POLD1, POLE3, POLR2E, POLR2G, POLR2L, POLRMT, POMT1, POU2F3, PPARGC1B, PPDPF, PPFIA1, PPFIA3, PPP1CA, PPP1R13L, PPP1R16A, PPP1R37, PPP1R8, PPP1R9B, PPP3CB, PPRC1, PRDX3, PRDX5, PRMT1, PROM2, PRPF18, PRPF4, PRR12, PRR14, PRSS27, PRSS36, PRSS8, PRTN3, PRXL2A, PSCA, PSD, PSMA4, PSMA7, PSMB10, PSMD11, PSMD13, PSMD3, PSMD4, PSPN, PTGER1, PTGES, PTGES2, PTK6, PTOV1, PTPRS, PTPRU, PUF60, PWWP2B, PYCARD, PYCR1, PYDC1, QRICH2, R3HDM4, RAB13, RAB25, RAB37, RAB43, RABAC1, RAC3, RAD18, RALGDS, RANBP3, RASGRF1, RASSF4, RBBP8NL, RCC1, RCL1, RECQL4, RECQL5, REEP6, RET, REXO1, REXO4, RFNG, RFX2, RGS10, RGS14, RGS19, RHBDF2, RHOBTB3, RHOD, RHPN1, RINL, RIPK4, RIPOR1, RIPOR3, RMND5B, RNF126, RNF151, RNF181, RNF183, RNF223, ROPN1B, RPL13A, RPL18, RPL19, RPL23A, RPL36, RPL38, RPL8, RPLP2, RPRD2, RPS11, RPS15, RPS16, RPS19, RPS21, RPS6KB2, RPUSD4, RRAS, RTEL1, RTN2, RUVBL2, S100A8, S100A9, S100P, SACK1E, SAFB2, SAMD1, SAMD11, SAMD14, SAMD4B, SAP30BP, SAPCD2, SAXO4, SAXO5, SBSN, SCAF1, SCAMP3, SCAMP4, SCNM1, SDC4, SDCBP2, SDHAF1, SEC11A, SELENBP1, SELENOS, SELENOV, SELENOW, SEMA3D, SEMA4A, SEPHS1, SEPHS2, SETD1A, SETX, SF3A2, SFXN4, SH2D3A, SH3GL1, SH3PXD2A, SHB, SHISA5, SIGIRR, SIM1, SIRAL2, SLC12A4, SLC16A3, SLC16A5, SLC22A13, SLC22A14, SLC25A10, SLC25A19, SLC25A22, SLC25A23, SLC25A41, SLC26A1, SLC28A1, SLC2A1, SLC2A4RG, SLC33A2, SLC34A1, SLC35E2B, SLC35H1, SLC38A12, SLC49A3, SLC52A2, SLC61A1, SLC68A1, SLC7A5, SLC9A5, SLCO4A1, SLURP1, SMARCE1, SMPD4, SMUG1, SNAI1, SNAP47, SNF8, SNN, SNPH, SNRPA1, SORCS2, SORL1, SPACA4, SPATA20, SPATA9, SPINDOC, SPRN, SPRTN, SQSTM1, SRCIN1, SRMS, SSNA1, ST6GAL1, STAP2, STARD10, STIP1, STK11, STK32C, STK35, STKLD1, STMN1, STOX2, STRN4, STX16, STX4, SULT1A1, SULT1A2, SULT2B1, SUPV3L1, SURF2, SUZ12, SYCN, SYF2, SYNGR2, SYS1, SYT12, SYT7, TAF5, TANC1, TARBP2, TARS2, TBC1D17, TBC1D9B, TBCB, TBL1X, TBL3, TCAP, TCF7L1, TCFL5, TCTA, TEAD2, TEDC2, TENT5B, TEX14, TEX19, THAP4, THAP8, THBS3, THEM5, THEM6, THNSL1, THOC6, THPO, THRA, TIAL1, TIGD6, TIMM13, TINCR, TIRAP, TK2, TKFC, TMA7, TMEM134, TMEM164, TMEM170A, TMEM175, TMEM177, TMEM187, TMEM223, TMEM254, TMEM259, TMEM50A, TMEM72, TMEM79, TNF, TNFAIP8L2-SCNM1, TNFRSF12A, TNNI1, TOR1A, TP53I13, TP53TG5, TPM3, TRAK1, TRAPPC6A, TRIM11, TRIM17, TRIM47, TRIM63, TRIM65, TRIM72, TRIM8, TRMT1, TRMT112, TRPM4, TRPT1, TSEN54, TSPAN14, TSPAN4, TSSC4, TTC21A, TTC9C, TUFT1, TUT1, TWNK, UBALD2, UBE2O, UBE2V1, UBE2Z, UBXN1, UHRF1, UMPS, UNC93B1, UNK, UPK3A, UQCR11, USP39, UVRAG, VASP, VEGFB, VILL, VKORC1, VMAC, VPS28, VRK3, VSTM2B, VWA5A, WDR45B, WDR5, WDR6, XAB2, XYLB, YJU2B, YPEL3, ZBTB32, ZBTB47, ZBTB7C, ZDHHC12, ZFP36, ZFP41, ZFP82, ZG16, ZGPAT, ZMIZ1, ZNF100, ZNF146, ZNF205, ZNF213, ZNF233, ZNF254, ZNF263, ZNF333, ZNF34, ZNF341, ZNF358, ZNF429, ZNF43, ZNF431, ZNF45, ZNF469, ZNF473, ZNF48, ZNF493, ZNF526, ZNF556, ZNF598, ZNF626, ZNF646, ZNF687, ZNF688, ZNF689, ZNF697, ZNF721, ZNF738, ZNF747, ZNF764, ZNF768, ZNF85, ZNF91, ZNRF1, ZP1, ZPR1, ZSWIM1, ZSWIM3, ZSWIM4, ZSWIM8
